Gene lists read by software from the paper's tables and supplementary files (Rummagene). Names were converted to human gene symbols, whatever the organism studied; row order is not kept.

Genes (8): CA9, CCN2, FOXN2, ITGA3, STC1, TMEM45A, VEGFA, VEGFB
Column: 41598_2019_Article_56983.nxml--Unnamed_0
Caption: unclear. To gain a comprehensive perspective of changes induced by CSS, RNA regulation of LN**2**  Selected mRNA Differentially Regulated Under 23 Pa CSSSTC1TMEM45ACA9ITGA3FOXN2Ly6kCTGFVEGFAVEGFB

Paper: PMC6962377
